Gene lists read by software from the paper's tables and supplementary files (Rummagene). Names were converted to human gene symbols, whatever the organism studied; row order is not kept.

Genes (58): VPS53, PLOD1, ATP1A2, UQCRFS1, EIF3J, RP2, FGB, LETM1, HSPA5, HNRNPDL, HSPA14, RAP1B, ATP1B1, PGAM1, P4HB, MYL4, PRSS2, COQ5, LRRC40, HMGB2, RIC8A, CKB, EIF2A, KHSRP, SDHB, MYL9, SPINK5, TTR, LUM, RPS4X, FASN, ASL, TUBB3, CNOT10, HMGN2, CHMP4B, RPA1, PSMA7, LECT2, ACTA1, ARF6, S100A10, CALB1, EEF1A1, HSPA2, GOLM2, ASNS, WDR1, ITGA1, HSPA8, HMGCS1, KRT19, ATP6V1B2, EEF1B2, CLIP1, RPL13, PPP4R2, RPS15
Column: fphys-11-00020.nxml--Proteins
Caption: in L (Table 1), 44 DEPs in CF (Table 2), and 63 in C2 (**Table 3**)  Differentially expressed proteins (DEPs) in ileum of 10-day-old broilers exposed to Citrobacter spp. (C2) in ovoCKBRPS4XCATHL2CPK-BTUBB3EEF1B2PPP4R2PLOD1CHMP4BCNOT10EIF3JITGA1KHSRPASLRP2EIF2ARPL13UQCRFS1TTRPGAM1HMGCS1HSPA2LETM1ATP6V1B2ASNSATP1A2PRSS2HSPA8RPS15ARF6HSPA5CLIP1MYL4WDR1SPINK5mic60RIC8AFGBEEF1A1VPS53FASNHSPA14RPA1HMGN2LRRC40KRT19SDHBLUMCOQ5CALB1HNRNPDLHBADATP1B1P4HBCald1ACTA1MYL9HMGB2LECT2CASC4PSMA7RAP1BS100A10

Paper: PMC7031415
